Paper: PMC7180591
Gene lists read by software from the paper's tables and supplementary files (Rummagene). Names were converted to human gene symbols, whatever the organism studied; row order is not kept.

Column: sensors-20-01919.nxml--Variable
Genes (5): AQP1 FLVCR2 GAL PRB1 TBXT
